Gene lists read by software from the paper's tables and supplementary files (Rummagene). Names were converted to human gene symbols, whatever the organism studied; row order is not kept.

Genes (37): ATP8B4, ATXN2, BRWD1, CD44, CRLF2, CRYBG1, DLG1, ERMARD, F13A1, FAM53B, FGD4, FHIP2A, FTO, GPR137B, LVRN, MYO1F, NR3C1, ORC2, PLEKHA2, PLXDC2, PLXNC1, PRIM2, RASA2, RBM5, SLC30A9, SMURF2, SORL1, STAT1, STAT5B, TEX2, TNRC6B, TPST1, TRPS1, TTC13, UBR4, WDR7, ZC3H13
Column: Table_7.XLSX-Sheet1-geneName
Caption: experimental group and the control group, and there were 39 differentially expressed circRNAs (see **Supplementary Table 7**)  circRNA differential expression analysis  Click here for additional data file

Genes (547): ABCA10, ABCA6, ABHD8, ABTB2, ACBD7, ACOD1, ACSL1, ACSL4, ACTR1B, ADAM10, ADAM19, ADAM8, ADAMTSL4, ADAP2, ADCY7, ADISSP, ADM, ADSS2, AGAP3, AKAP6, AKR1A1, ALCAM, ANKLE2, ANKRD33B, ANKS1A, AP2A1, ARHGAP20, ARHGAP26, ARHGAP30, ARHGAP31, ARHGAP4, ARHGEF10L, ARL11, ARRB2, ARRDC3, ASAP3, ATF3, ATOSB, ATP1A1, ATP6V0D1, AXIN2, B9D2, BATF, BAZ2B, BBLN, BCL2A1, BDH2, BHLHE41, BID, BLOC1S6, BST1, C1QB, C1QC, C2CD2L, CA12, CARD9, CCDC69, CCDC85B, CCDC88A, CCDC88C, CCL2, CCL20, CCL24, CCL4, CCPG1, CD163, CD164, CD40, CD44, CD46, CD80, CD83, CD86, CD9, CDC37L1, CDC42EP2, CDC50A, CDCP1, CDK2, CDON, CEMIP2, CFLAR, CHPF2, CHPT1, CHST11, CHST15, CKB, CLCN6, CLEC12A, CLEC4A, CLEC4D, CLEC5A, CLEC6A, CLUH, CNIH4, COXFA4L3, CPM, CRISPLD2, CRLF2, CRLF3, CRLS1, CRYBG1, CSF1, CSF1R, CSF3, CSGALNACT2, CSK, CTSB, CTSD, CTSZ, CXCL13, CYP1B1, CYP27A1, CYP27B1, CYP4V2, DAGLB, DAO, DDB2, DDIT4, DECR2, DENND3, DHRS9, DHX34, DHX58, DOCK5, DOK1, DOK2, DPH5, DPY19L3, DUSP3, DUSP4, DUSP6, DYNC2I1, ECE1, ECM1, EDN1, EED, EEIG1, EGR2, EHF, EIF2AK2, EIF5, EMC3, ENPP2, ENPP5, EPSTI1, EREG, EVI2B, EZH1, EZH2, F13A1, F3, FAM89B, FAR1, FBXL3, FBXO30, FBXO32, FCRL5, FECH, FGD4, FGL2, FLT1, FLT3, FLVCR2, FMNL3, FN1, FNIP2, FOS, FOSB, FOSL1, FOXJ2, FSCN1, FUZ, FXR2, FZD4, GAB1, GADD45B, GAL, GALE, GAPVD1, GAS7, GCH1, GCLC, GDA, GFPT2, GJB2, GLIPR1, GNA13, GNA15, GNAL, GNG2, GNS, GOLGA1, GPR65, GPR84, GPSM2, GRK2, GTF3C1, GTPBP2, GUSB, GXYLT1, HBEGF, HEATR5B, HECTD1, HERC1, HERC5, HIC2, HK1, HMGB2, HPCAL1, HPSE, HSD17B1, HSD17B11, HSD17B7, HSD3B7, HVCN1, HYLS1, ICAM1, IDH2, IFIT1, IFIT2, IFRD1, IGF1, IL10, IL1A, IL1R1, IL1R2, IL1RAP, IL1RN, IL6R, IL7R, INPPL1, INSIG1, IRF1, IRF9, ITCH, ITGAV, ITGB8, JAM3, JAML, KCNT1, KCTD20, KLF11, KLF4, KLF6, KMT5C, KRR1, KRT17, KSR1, LAPTM4B, LAT2, LFNG, LGALS3, LGALS8, LHFPL2, LIMK2, LONRF3, LPCAT3, LPIN2, LRP1, LRRC18, LRRC32, LTBP2, LXN, LYZ, MADCAM1, MAGED2, MALT1, MAN2A2, MAP3K1, MAP3K3, MAPK12, MAPK14, MARCHF3, MARCKSL1, MBNL3, MEF2C, MERTK, METTL13, MFHAS1, MGLL, MIER2, MOCOS, MON1B, MPC1, MR1, MREG, MRPL15, MTMR12, MVD, MX2, MYO1F, MYO1G, N4BP3, NAA30, NAPSA, NCKAP1L, NCOA4, NEDD4L, NEU1, NFATC1, NHSL3, NIBAN3, NIPAL3, NLRP1, NOS2, NR3C1, NR4A1, NRG1, NRP1, NRROS, NT5DC3, NUDT9, OLR1, ORC6, OSBPL1A, OSER1, OSGIN1, OSM, PADI2, PAFAH2, PALB2, PBXIP1, PDCD1LG2, PDCD4, PDE4A, PDPR, PELI1, PGAM1, PHF20, PHF21A, PIM1, PIP4K2A, PLA2G7, PLAGL2, PLAUR, PLCB3, PLEK, PLEKHA2, PLEKHM2, PLK1, PLK2, PLOD1, PMP22, PNPLA2, POLB, POLR1F, PPA1, PPARA, PPARG, PPIF, PPP1R15A, PPTC7, PRDX1, PROK2, PSAT1, PSTPIP1, PTGS2, PTPN6, PTX3, PVRIG, RAB3IL1, RAB5B, RALGAPA2, RAP1GAP2, RARG, RASGEF1A, RASGEF1B, RASGRP4, RASSF5, RBL1, RBPMS, RCAN1, RCSD1, RELL1, RGCC, RGS19, RHOB, RIDA, RIPK2, RND1, RNF125, RNF145, RNF19A, RNF19B, RP2, RPA1, RPS6KA1, RRAGC, RRAGD, RTN4, RUFY3, RYBP, SACM1L, SAMHD1, SAP25, SASH1, SCAF4, SCAI, SCARF1, SCFD2, SCYL1, SDC4, SEC14L1, SELP, SEPTIN11, SERP1, SESN2, SF3A2, SF3A3, SGK1, SH2B3, SH3BP1, SH3BP5, SH3KBP1, SHF, SIPA1, SIRAL2, SLA, SLAMF1, SLAMF7, SLC13A5, SLC19A2, SLC25A4, SLC2A9, SLC30A4, SLC38A1, SLC39A14, SLC49A4, SLC66A2, SLC8B1, SLCO4A1, SMPD3, SMS, SNX9, SPAG7, SPART, SPHK1, SPHK2, SPNS1, SPP1, SPSB1, SPTSSA, SPX, SQSTM1, SRC, SSH2, ST3GAL2, ST3GAL6, STAP1, STAT2, STEAP4, STING1, STK17A, STK17B, STX4, SUPT4H1, SUZ12, SWAP70, SYNGR2, TAGAP, TARS2, TASL, TBC1D9, TCP11L1, TENT2, TET2, TEX2, TFAP2C, TFPI2, TFRC, TGFBI, TGFBR1, TGM3, THBS1, TKT, TLDC2, TLE1, TLR3, TLR7, TM4SF1, TMBIM1, TMCC1, TMCO6, TMEM120B, TMEM131L, TMEM150B, TMEM268, TNFAIP3, TNFRSF18, TNFRSF8, TNFSF14, TNFSF15, TNFSF8, TNFSF9, TNRC18, TOB1, TRIB2, TRIM62, TRMT10B, TRPM6, TRPV2, TSPAN11, TSTD1, TTYH2, TXNL1, TXNRD1, UAP1, UNC119, UNC93B1, UVSSA, VASN, VAT1, VCAN, VCL, VIM, VPS36, VSIR, VSTM1, VWF, WAS, WDFY4, WFS1, WIPF1, WLS, XAF1, XDH, YPEL3, ZBP1, ZBTB10, ZBTB33, ZBTB7B, ZC3H12C, ZC3H4, ZC3HAV1, ZDHHC14, ZDHHC16, ZFAND1, ZFAND2A, ZMAT3, ZMIZ2, ZMYND15, ZMYND8, ZNF317, ZNF76, ZNRF1, ZSWIM1
Column: Table_4.XLSX-Sheet1-gene_name
Caption: There were total of 618 differentially expressed genes (**Supplementary Table 4**)  Differential mRNA expression results  Click here for additional data file

Genes (9): BID, CCL4, CD40, DDIT4, IL10, IRF1, PLAUR, RAB5B, TGFBR1
Column: Table_1.XLSX-Sheet1-Genes_name
Caption: expressed genes were randomly selected from the sequencing results and verified by RT-qPCR. See **Supplementary Table 1**  RT-qPCR primer sequence list  Click here for additional data file

Genes (19): ATP8B4, BRWD1, CD44, CRLF2, CRYBG1, ERMARD, FGD4, FTO, GPR137B, LVRN, MYO1F, PLEKHA2, PLXDC2, PLXNC1, PRIM2, TEX2, UBR4, WDR7, ZC3H13
Column: fmicb-12-796922.nxml--Gene_name
Caption: and downregulated genes with the most significant differences corresponding to circRNA are shown in **Table 2**  The top 20 upregulated and downregulated DE genes (p-value ≤ 0.05) for MAP-infected vs. control MDM samples at 6 hpi as ranked by fold-changePLXDC2CRYBG1CRLF2CD44WDR7TEX2FTOLVRNGPR137BPLXNC1PRIM2TT+Z2:Z40C13BRWD1PLEKHA2FGD4ERMARDATP8B4MYO1FZC3H13UBR4

Paper: PMC8761944
